Gene lists read by software from the paper's tables and supplementary files (Rummagene). Names were converted to human gene symbols, whatever the organism studied; row order is not kept.

Genes (534): SMPDL3A, LRRFIP2, NCKAP5L, ERF, GEM, BCL9L, SMTN, SGK1, OTUD4, CA12, CDKN1A, CLCA2, PLXNB2, TXLNG, RAB21, ZNF385A, PHF13, ELF3, IL23A, TP53BP2, FRMD6, EPHA2, DHRS3, ATRN, CCL2, TFAP2C, SERTAD1, GINS3, SPIN1, ABTB2, ZNF703, ENTPD7, CUL3, GRK4, CPEB2, PPP1R10, DUS3L, H2AC8, C1S, CDK7, MAFF, TENT5B, RTN4, GADD45G, PLK3, LSS, YAP1, FGD6, LIMA1, SPEN, RNF152, RAE1, HAPSTR1, DUSP14, SOCS6, LRRC8A, USP43, CNOT12, SMG1, TRIB1, DYNC1LI1, UBTD2, SGMS2, GRHL3, RIPK4, FHIP1A, PHLDB3, MED13, WNK1, TSC22D2, HBEGF, IGSF3, UAP1, DIPK2A, ADORA2B, MCMBP, NCOA7, JUN, WEE1, GTF3C4, DENND2C, FOSB, NUP153, F3, EGR4, MARCKS, CRABP2, HSPA2, PPP2R3A, AQP3, PITX2, PPM1D, DYRK3, CA2, HNRNPL, PKP3, ABL2, SRSF6, EGLN3, LGR4, ITGAV, CCNL1, OTUD7B, MAFG, ADRB2, TNF, SNX16, LGALSL, HRH1, RPRD1A, FOSL1, MYNN, TGFBI, PRNP, ZMAT3, INHBA, PHLDA2, PURB, THBD, GPNMB, CCL20, BHLHE40, ITGA3, GRB7, SOD2, FBLIM1, DSG1, UBTD1, BMP2, DAPK3, TBX3, NUDT11, IL20, CDKN2B, RUFY3, TLE3, HIVEP1, MXD1, IRX3, IER5, ROBO1, ID1, UBAP1, BNC1, IER2, FKBP14, BRD2, ZBTB11, GSK3B, ZNF711, NFIC, DTX2, CDC42EP3, PTGS2, MIDN, NHSL3, MAPKBP1, PCF11, FZD7, RASD1, B4GALT1, BAG3, TRAF4, TRPV3, TRA2B, EGR2, TRIM47, EGFR, CNKSR3, TNFAIP2, FERMT2, BAZ1A, TNFSF10, NFAT5, IFNGR2, RUNX1, GNAI1, RAB3D, ITGA5, SSBP2, KLF6, RBBP6, SACK1B, PIM1, ATF3, JAG1, CDKN2AIP, SMAD3, TACSTD2, TRIP6, ZNF750, STRN3, SPRY2, OSER1, CHMP2B, SPRY4, PLAU, ALAS1, PRSS22, PROX1, CDKN1C, NEDD9, RCAN1, OVOL1, F2RL1, NDRG1, BAIAP2, ULK1, TUFT1, PLK2, RHOB, SERPINE1, PAN3, UBE2G1, HAS3, ERRFI1, MED13L, CIART, AGAP3, ZBTB7B, XPR1, RHOV, VANGL2, ASXL1, IFNGR1, SPSB1, ARHGAP32, N4BP3, SCML1, PPP1R15A, BBC3, SDC4, AMD1, UBE2S, TNKS2, RIOK3, IL1RN, ADAM17, GPC1, STX3, NEDD4L, EHF, TRPM4, MSX2, SERTAD3, NR4A1, ETS2, IRX5, NRP1, STX6, ZXDB, LPP, ABCA1, ZBTB21, IL6ST, NECTIN1, ETV5, DLC1, TBC1D9, TIPARP, NOTCH1, HEXIM1, ABHD5, DUSP6, ARID5B, KLF10, ZC3H12C, TRIP10, CHST3, MYO10, FAT2, DUSP10, RND3, CAB39, RSF1, PPP2R1A, MFSD2A, GNG12, NRARP, SGMS1, SLC20A1, KLF5, IRF2BPL, DLX2, AKAP8, SERPINB8, CAVIN1, SCAF4, C1orf74, CASZ1, TICAM1, SPAG9, NUFIP2, FSCN1, DEPP1, NXF1, ZNF503, SPARC, KMT2C, VEZT, PRRC2A, CWC25, MAST4, FBXO32, TOP1, VDR, BCL6, SLC2A1, SEMA4C, TDRP, RAB24, IFRD1, CCN1, IER3, ZCCHC10, PEX13, KRT1, SMOX, TEAD3, FKBP9, LONRF1, MYH10, GADD45B, CYB5D1, SRF, LRATD2, FNDC3B, ZFP36L1, EIF4A3, FGFR3, HCAR3, SH3RF2, CEBPB, ANXA8L1, FEM1C, NOTCH3, SEMA4B, FBXW7, USP7, TFB2M, RGS12, TUBB2A, IRF6, IFFO2, ANGPTL4, LRP1, SREBF1, PUM1, PNP, PHLDB2, CBR3, ADAM15, RNF19B, EXT1, TOR1AIP1, VASN, TLE4, TUBB4B, TAF4B, SMAD1, CBX4, CORO1C, ITPKC, MEX3A, PXDC1, SRSF1, MMP14, ZCCHC8, ZNF574, SOX9, AFF4, CDC42EP4, EGR3, DCP1A, SLC25A33, B3GNT5, BCL10, OAT, ING1, NECTIN2, PLAUR, EFNB1, CSNK1A1, BMPR2, PTGFRN, TAOK1, HMGCS1, SIAH1, TGIF1, GSTM3, SACK1G, TNS4, LRCH1, SIRT1, SFN, DHX9, RRAGC, NR1D1, PYGL, HES1, TOB2, PLEKHA4, RDH10, THRA, UGDH, ATRX, DSE, ELF4, UBALD1, TP53, KBTBD7, SOX7, C3orf52, THBS1, TPST1, ZNF57, EFNB2, PDLIM7, ETV3, KLHL21, KCTD5, ZBTB7A, RXRA, GBP1, NAB2, TENT5A, PRSS8, FBXO46, LRRC42, MAPRE1, MYLIP, RAB5A, SLC38A2, PDLIM1, KLHL15, NECTIN4, MYC, ID3, EFNA1, VEGFA, RYBP, ZNF217, UVSSA, ARL5B, ECSIT, SMAD5, TLCD3A, DUSP7, KLF9, HCAR2, GCLC, GADD45A, PMAIP1, NFKBIA, ERBIN, RAP2B, CEBPD, UBE2H, GSE1, PSME4, KLF4, PDZD2, ATG101, TRIM33, HIP1, IRF2BP2, INTS6, DCAF6, GNAI3, POLG2, KRT16, SERTAD2, COL6A1, ERBB2, PGM2, LDLR, JUNB, TXNRD1, WSB1, STARD5, NOCT, ARC, RGS16, SOCS2, MAPK6, AHDC1, LY6D, MAFB, CDK2AP1, ARL4D, PAK4, FOS, PELI1, DAXX, SLC19A2, MMP28, TOB1, PHLDB1, SERPINB5, RLF, ARIH1, NFKBIZ, NCOR2, SNAI2, PALLD, NEDD4, ALDH3A2, ADM, MAP3K8, HBP1, RNF144B, TMEM51, LGMN, IRS2, ZFAND5, HSPA1B, FGFR1, MICAL2, PIP5K1A, WDR47, PARD6B, PLIN3, FBXL12, BTG3, CDH1, CAMSAP2, EGR1, ZC3H12A, MIER3, RIPK2, ABI1, EXT2, COL6A2, ATP2A2
Column: ADVS-12-2406624-s002.xlsx-Table_S2-Table_S2_The_genelist_of_FSn

Genes (1546): HAUS6, MLF1, TBC1D22B, SECISBP2, PPCS, EAPP, CCL20, VPS72, GRSF1, IRF2BP2, ANAPC7, GNL1, SMTN, GAN, DARS1, XRN2, TBCE, RTKN, PLA2G12A, VHL, KMT2C, BDKRB1, BOK, HAT1, IGFBP6, TLCD3A, INHBA, KDM1A, PRR14, SH3BP1, HSD17B4, CSE1L, PTHLH, PALMD, LRIF1, MSMO1, DUSP2, TRIB3, TMEM98, APPBP2, PTBP2, PDP1, RNF2, HNRNPL, SEPTIN10, LMBRD1, PACSIN3, RNF6, QKI, KPNA4, INTS13, FBLIM1, ESYT1, MB21D2, DRC9, KRT14, CAPNS2, RAD50, SNRNP48, ARID1A, SYNE2, ZSCAN18, LARS1, ECHDC1, SMURF2, IER2, ABCD3, RCAN3, RPF2, IARS1, AK6, PPP3CB, STK17A, ARMC10, IL23A, MTX2, CKAP4, FHL2, BUD23, HILPDA, CNOT12, MRM2, SMARCA4, DDX20, LIPG, C1orf74, CTNNB1, CSTF3, PPP1R14C, F2RL1, COPS5, PLEKHF2, FBXO11, WDFY2, RARS2, CLMB, RIC8A, HDHD3, RPAP3, MRPL49, PTPN14, PCMT1, KRAS, CD2AP, IER5, MSH6, DCK, PACC1, NFATC1, UGP2, NAA15, PIGC, ORC5, BAP1, IFRD1, C2orf69, PPP2CB, PPP2R5E, PPIL4, PILRB, DSP, KDSR, ANKRD46, TPM2, COPS6, TMPO, SOX11, TMEM128, CRY1, RSBN1L, ANP32A, AEBP2, ADPRS, ZNF219, ZNF134, ODR4, SCAMP1, KHDC4, UBTF, MDK, AJUBA, POLR2C, EGFR, PIGH, ABI1, CETN3, NDE1, PDLIM7, SHMT2, STX6, IGSF8, C15orf61, RBP1, F3, SERTAD4, CREB5, VCL, SLC25A17, SORD, NR2C1, CAV1, MBIP, SLC20A1, CASP1, FAF2, FH, TXNDC17, CCSER2, MAPK6, DYNLT2B, MTREX, CES2, KDF1, ARSJ, EFNA1, DXO, PTK7, FKBP14, ILKAP, TP53, NOL7, RNF34, PLXNB2, LAMB3, KRT75, AKIRIN2, COIL, ADGRF4, PBDC1, RPP38, BLCAP, CTCF, LY6K, CPNE3, SRFBP1, PCDH7, CBR1, TCF7, PDGFC, DGKZ, PRKCZ, PLEKHJ1, ACTR10, SETD5, TWF2, AIMP2, TMTC3, ACER3, TAF1B, MAP2K3, SEMA6A, BCAS2, RBM25, PIP4K2C, SLC37A3, KCTD5, KRT18, GTF2H3, FNTA, MICALL1, ZNF581, IRF3, SOWAHC, BYSL, ANXA4, HMCES, EZR, IBTK, LRRC8C, RCHY1, RNF14, PLS3, RNF152, NCOA7, PEF1, BICD2, PLK2, RSBN1, SLC38A2, AIG1, G2E3, ARHGEF35, CHD3, CCNB1IP1, ELL2, MAP2K4, RGS12, ADH5, TTC1, TAF1D, YRDC, ZNF721, ITPR3, PKP3, RAP1GDS1, MAGEA4, UBE2V2, EXOSC1, MCM7, CDCA4, PHF13, FASTKD2, TAGLN3, MID1IP1, DAZAP1, NARS1, RNF19A, TBCC, WSB1, PIM1, PRMT5, CASP8AP2, KRT8, ZNG1E, PKP2, BAK1, TMEM168, CDC16, PRPS2, LRRC40, NT5DC1, THUMPD2, FAM110C, GNG4, TOB2, FAM133B, SESN2, SACK1C, KMT5B, UBAP1, ASNS, RCC1, IMMP1L, MFAP1, DAPL1, JAG1, HINT3, BAG4, TMEM87A, PIGG, EIF4A2, SUN1, MDFI, SNX6, THUMPD1, GOT1, SEC63, CD46, DCAF12, PPP2CA, GOLPH3L, C6orf141, CCDC6, TUBGCP4, IRF2BPL, PRKCD, BARD1, MDM4, GOLGA7B, SELENOP, AIRIM, NUDT11, UBAP2, CDC5L, PYCR1, STON2, NEDD4L, USP42, SMS, PDCL3, KRT5, IMMT, PPP4R2, TENM2, AARS1, NSUN5, GPN1, MYO6, YARS1, MPHOSPH10, IMPA2, PSMG1, TDRP, PRKAR1B, SLTM, KLF4, TRNT1, MAGED2, FBXL5, TP63, CTBP2, RAB6A, C3orf52, DMTF1, FER, F2R, NAGK, VARS1, ITPKC, DDAH2, HNRNPH3, HSPA4L, CEPT1, UTP15, ME2, NHSL1, TRAPPC13, HDAC2, NETO2, DCAF10, SMC6, HMGN3, LTA4H, ZNF414, DCTN2, CA12, ZBED5, NFIB, CCND2, NIPAL4, ZNF419, STX1A, TUBE1, VPS35, CTSV, ACTN1, RAC3, SLC7A1, DNAJA3, C1GALT1, POLDIP3, HIVEP1, DAXX, MALSU1, HPRT1, EXOSC7, POLR1H, FEZ2, CMC1, TSPAN5, SLC20A2, TTC19, CAAP1, VPS25, SLC2A1, MRPL37, ARHGEF28, ZFP36L2, LIMA1, ARHGAP5, ZNF426, NECTIN4, CFDP1, PHGDH, THOC2, NOM1, COPS3, ERRFI1, CBX1, FSCN1, CXCL14, PTS, MRPS31, PAK1IP1, PTGER4, NIPSNAP3A, MARVELD3, PTGFRN, SMG9, IFFO2, MRPL18, SNRPA1, SH3BP2, USP10, CRK, CEBPG, ESRP1, CMIP, PRRG4, CEP15, JUNB, CCDC137, MAGOHB, NSL1, ZNF503, SMC5, NUP37, XRCC4, MAP4, DLX2, PPIL1, MFN2, SLC25A36, DDX42, SPIN1, SORBS3, PSME4, KLF6, SF3A2, FBXO21, IRX4, SNRPC, TRAF4, GADD45G, KLHL42, BLOC1S5, DHRS3, WNK1, TFAP2C, YIPF1, CTNNAL1, GMEB1, JOSD1, MINDY3, GPRC5C, MICAL2, ZNF148, IRX2, VPS36, SCP2, RFC4, MORC4, GMDS, EIF2B2, GOT2, CCZ1, PRPSAP2, WDR45B, RIOK1, LRRC61, KRT17, UBXN4, DIS3, FRMD4B, TUSC3, TDG, LYPLAL1, FAM204A, TPBG, KDM7A, ETV4, PUS3, KMT5A, CCM2, RAE1, NMD3, TENT2, TPD52L1, PLRG1, WEE1, CEP20, EIF3B, ZNHIT6, CCNC, KREMEN2, EPB41L5, H1-10, ZCRB1, SOCS2, BRD2, SLC38A1, MOSPD1, CAV2, SRSF4, PCK2, CASP6, ZNF677, TRAPPC12, BCAR3, RAP2B, TMEM237, ZNF292, CNOT7, PPID, THSD4, TFAP2A, CDH1, ODF2, RAD23B, HOXC13, FOS, PINX1, BTG2, CEP164, PLPBP, TES, PRKD2, CCDC112, FBXO22, SGMS1, TGFBR2, RANGAP1, OSBPL10, PXN, RHBDD2, LRRC8A, CAB39, CC2D1A, SBNO1, TJAP1, RARS1, CTNND1, DSG3, MYSM1, SELENOI, ATG4D, MNAT1, NT5C3A, ODF2L, GALNT3, CYP27B1, DSE, NVL, RBIS, ZNF598, AKIRIN1, SMARCE1, ZNF22, PHF1, AATF, TMEM63B, ARID3A, CMTR2, GNPAT, NSG1, SPATS2, PLEKHG3, BAG5, TCOF1, TIMM44, CHRAC1, UBE2W, DSC3, HDAC3, KLHL9, RIC3, STMN1, NME7, AFG2B, ANKZF1, ZFR, FKBP3, LTV1, UTP4, MMUT, MTMR9, KLC2, DDX27, MET, MED30, APOO, CSNK1G1, ZNF140, ARV1, ARMC8, RNF217, JUN, RPAIN, MTHFD2, DUSP6, BHLHE40, CLDN1, COMMD6, FBXW7, ZNF430, AMN1, TGIF1, PKNOX1, STX10, ZNF263, B3GNT5, RBM22, HDDC2, MIIP, GBP3, DUSP23, NELFA, UTP18, GPC1, LAMA3, HMOX2, IGF1R, CHD9, ZUP1, BARX2, TRIT1, SUPT20H, HAS3, ARHGEF2, MED17, CSNK2A1, GCLC, TINCR, MAP7, MRPL22, NXPH4, ERCC4, NIFK, TUFT1, CXADR, KLHL28, RPAP2, ITGB4, CXCL16, UBE3A, GJB6, IAH1, ING2, LUC7L2, APEX2, ANAPC10, ZNF143, HSF2, CD24, TRMT13, TSEN54, ZNF7, NDUFAF4, AHNAK, AZI2, MARCHF7, C6orf62, NECTIN1, PFDN1, LSM2, PDLIM2, RRAGC, TICAM1, PFKP, MBOAT7, DUSP18, APTX, ARL4A, SMPD4, DGUOK, AGPAT2, LMO4, ADORA2B, ANAPC16, AKAP9, DBN1, HR, SLC75A1, N4BP1, DDX59, AKAP17A, KARS1, DHX16, CCAR2, GSDME, SAMD5, FLNB, SMAD3, CYB5B, ASCC2, TNS4, EXOSC8, MRPS18B, GSK3B, PRPF3, DUSP12, ZDHHC7, PRNP, BTRC, DLG1, ZNF83, PARD3, EXOSC9, TRIP4, WRNIP1, CNN3, IFNGR2, TNPO3, BCL7A, CARD10, PM20D2, SRP68, TCAF1, HMGA2, ZFC3H1, HCFC1R1, QSER1, GSS, CREB1, CCDC43, NECTIN2, WDR1, ACAA2, MAST4, MKRN1, EFNA4, GOLIM4, SUCLA2, TATDN1, ZBTB35, MPLKIP, SMARCC1, COMMD3, ATF5, KMT2A, EXOSC10, KRT7, REL, ZFP36, PSPH, TAX1BP1, MED19, PIBF1, YWHAG, MFF, EEA1, INTS15, LCMT1, WBP4, PKN2, TRAF3IP2, CHI3L1, SIAH2, MAP3K2, TSPYL1, PPP2R2A, PDCD7, REST, HPF1, ZMYM5, METAP1, EHBP1, SYNGR2, DRAM2, MDH1, ARHGEF16, ARL13B, FEM1B, PRKX, RPA3, PEX3, HOMER3, ISCA2, ENAH, NLN, FRMD6, PPME1, TBC1D10A, RBM26, HIBCH, IP6K2, RAB14, TRIP6, COMMD2, SCOC, UBE2Q2, PPHLN1, KPNA5, BRIX1, EIF3M, HCAR3, MTRFR, CEP95, SOX4, RASA1, GPR87, RSRC1, STARD10, COPB1, SYNCRIP, ASF1A, NOC3L, MARCKSL1, ENOPH1, ATIC, ZNF354A, DENND10, IL1RAP, TANC2, GNL2, MGME1, SCFD1, AP1S1, ZNF766, FOXC1, TMEM68, B4GALT1, KCTD1, SERPINB2, PNO1, PPIG, IDH2, TADA3, NUP107, BRF2, MYO19, ITGA3, DNTTIP1, DR1, RBBP8, DUSP1, ALDH2, RCN2, RBCK1, ARC, PLEC, NUP160, COPS4, TUBB2A, APMAP, IRF6, KIZ, EIPR1, CDKN2B, NET1, RTN4, ABT1, STMP1, TWF1, PHIP, ATG5, C1orf35, NEDD1, CACUL1, AFAP1, ZKSCAN1, ATAT1, SLMAP, SUCO, PFN2, DDX50, PHAX, YY1, PPP4R1, PREP, ACVR1, ARL8A, EPPK1, ZNF212, TMCC3, FEZ1, SOX7, PAIP1, MTA1, EGR2, UXS1, FBXL3, ARL16, CARMIL1, KATNA1, TNFSF10, FOXN2, ATXN2L, UBA3, ZNG1A, RFC1, ADO, RIPK4, PPP1R35, ECHDC3, BAIAP2L1, SLC30A5, DNAJB2, CDC23, KANSL2, INTS11, PDHA1, CEP57, ASCC3, MYO1C, IFNGR1, MUS81, SLC35B3, ERC1, CHD2, GOSR1, RINT1, SHISA2, TIGAR, CDS1, ESCO1, CARS2, BRWD1, SAFB, ZMYM2, TECR, NUDT3, LYST, RBFOX2, MCTS1, FMNL2, WDR75, SERPINB8, RIOK2, ZNF121, KLHL5, KLF7, PELI1, FLNA, PLAA, PTBP1, INAVA, KLC1, MTAP, LTBP4, SRI, NT5C, PELP1, NOL11, PYGL, SKIL, RLIG1, KDM3A, MAP3K7, ORC4, DEDD, ZNF326, FLAD1, POLDIP2, INTS6, PSD3, HRH1, DDIT4, SH3RF1, ZNG1B, EDN1, PPP2R1A, DKK3, UTP6, PPIH, ITGB8, MED15, GPATCH2, FBXO3, DYNLT1, STMN3, YTHDF2, MYLK, PPP1R12A, SMNDC1, LRRC47, KLF10, CLSTN1, FSTL3, COMMD10, ALAS1, CDK7, CERS5, GRK6, YARS2, DUSP10, TFAP2B, RAB4A, EFNA3, NAA35, HBS1L, NAB2, SACK1G, DDX55, AAGAB, MAEA, ARF6, FN3KRP, RNF144B, STAMBP, SPATA2L, UPF3A, CTPS1, GTF2IRD1, TPM1, CDH3, NUP42, HAUS2, CCDC91, PHF14, IWS1, OBI1, CTNNBIP1, NRBF2, ARHGAP29, ERF, KRCC1, NUP93, TXNRD2, TSC22D2, CLIC1, DMAC1, RHOV, ARMC1, KPNA3, MRPS9, TSC22D1, GLUD1, CARS1, RNFT1, NEDD9, ARF5, LDLR, PTPRF, PRAME, SNAI2, MICAL3, UBLCP1, ZBED11, ZNF3, ITPA, PPIE, KIF3A, NEK7, BIK, QTRT1, SCRN1, CCDC14, KLHL7, CALML3, TUBA4A, KIAA1191, BRD10, DPY30, TFB1M, ANKLE2, GSKIP, MYH9, COMMD8, FOXK1, EPHA2, CSNK1D, FASTKD4, TMEM134, RIMKLB, ZNF567, NFX1, FJX1, TOR1AIP1, SEMA4B, TRAPPC4, LEO1, NUCKS1, SH3RF2, TAGLN, SRSF11, PRDX5, RAB23, PITPNB, SNRNP70, STX12, GJB2, PHLDA3, SDC4, PLP2, API5, PCSK1N, KHDRBS1, ZNF385A, TRIM29, ACTR2, TNFAIP1, SRSF6, HSPA9, MTO1, USP53, INTS12, PAWR, FAR1, ID4, ALDH9A1, H1-0, LUZP1, CLASRP, MARK4, OARD1, PDLIM1, STK40, FGD6, RDH13, LEMD2, H4C3, TSPAN6, CD9, NUMBL, MRPL2, DMD, PRKCI, TSN, NHSL3, PPP1CB, LMNA, PRPF19, PPWD1, PRKAB2, SLC25A37, FAM110A, HDIP1, MYNN, IRS1, HAPSTR1, EMC8, AGO2, TLE5, FIP1L1, ABLIM1, FZD6, CWC22, BEX3, AIMP1, MRPL39, DLD, N4BP3, STK3, OVOL1, ICE2, CASZ1, SIAH1, ZNF703, BTBD10, ENC1, SSPN, RAB38, KCMF1, TSEN34, TMEM9, ZNF205, ST3GAL5, ARHGEF1, FZD7, KCTD13, HNRNPUL1, RGS14, HCAR2, C1orf52, WNT7B, OCLN, PXDC1, SOX9, ZNF75A, TIAM1, KIN, GLOD4, PJA1, TCF3, LITAF, PRKAB1, STXBP2, PNPT1, PITHD1, GATAD2B, ARID4A, IL27RA, MINDY2, SINHCAF, RP9, ALDH18A1, NR2C2AP, MTMR11, ESD, ZFAND1, AP5M1, SYNJ2BP, TENT5A, RAD17, FILIP1L, NDRG1, LRRC42, MRPS10, CLINT1, DCAF15, BAG6, PRPF40A, DSG2, ISOC1, CEP104, ADAM9, COQ5, CNN1, EGR1, SS18, ESF1, UFL1, BEX2, HTATSF1, VASP, GTF2F2, CAPN2, THAP5, BCLAF1, SERPINB5, KDM5B, SPOCD1, ZSWIM7, NUDT1, ADPRM, RAB3IP, YEATS4, GGPS1, GGNBP2, ATG101, TGS1, ATXN10, RASSF9, TEAD3, CDK5RAP1, CNN2, UQCC6, CCNT2, ATXN1, XPOT, PNISR, UBE2G1, ABRAXAS2, SARNP, RHOT1, MAL2, ACTN4, RNPEP, DAPK3, ATP1B1, LONP1, NELFCD, LRRC1, FLRT2, DHX15, TRMT10C, KRT16, HOMER1, ARFIP1, MBNL2, CBLC, PRR7, RPE, MRPL9, KIF5B, KRT19, TMEM106B, RREB1, TOR3A, FNBP1L, KRT15, CSNK1G3, GLO1, SDAD1, TLE1, TAF11, RRAS2, DCLRE1C, DIP2B, MEA1, UTP3, SLC25A24, YIPF5, GALNT11, CPSF3, CBX3, AFTPH, MRS2, NUP58, PISD, NDUFS4, DNAJC2, THOC3, IFT43, EXT1, GTF2H1, ARL6IP6, INSR, ACADM, IQCB1, NFKBIL1, SNX2, CCAR1, CCDC186, TCP1, FHL1, EFNB1, BAZ2B, RAB3GAP1, DGKH, MPZL2, LGALS7, VMA22, SREK1, OFD1, ECI2, QRSL1, MRPS35, RXRB, TPR, DNAJC21, ELF1, PPP2R5B, ZNF649, BRD3, BCL10, ACTA2, IL20, NAA25, MTRES1, AGGF1, NFATC3, ANAPC4, CCNL2, KISS1, IGF2BP2, KAT8, CAPZA2, KIAA0040, TMEM14A, TSEN15, PPP1R10, CLDN6, PTPN2, DESI2, CFAP20, GTF2H5, ARID3B, NAE1, PPP1R8, PAFAH1B2, VTA1, NRIP1, PAPSS1, NUP54, SLC9A1, TRIM27, MAP7D1, USP14, GBP1, SRPK2, SMAD2, ZDHHC13, FAT1, EIF2AK1, FHL3, USP39, ZYX, RFC2, PRPF38B, DCAF4, MIDEAS, PNN, CYRIB, DST, ZCCHC7, CDKN2A, GJA1, HSPA4, YIF1B, PTCD3, GATA3, PPA2, MRPL14, RTCA, ZFYVE21, ELAVL1, PDLIM5, POLR2G, VCPKMT, SACK1B, ATF1, LDAF1, DDR1, GADD45A, RHBDF2, PAK1, KIF2A, CELF1, TMEM132A, ZNHIT3, MRPS30, COP1, TSPAN14, NUDCD2, RUNDC1, F12, NOL10, NUFIP1, MICU2, GTPBP4, NUP88, NIPSNAP2, ADAM17, SH2D5, AMOTL2, ZNF544, USO1, CCDC59, POLR1F, IPPK, R3HDM4, SPPL3, FAM76A, CSTPP1, ATP2C1, TRMT11, ATAD1, PHF20, NUDCD1, VEZT, SVIL, ISG20L2, TMEM154, CALD1, DDX56, PPP1R18, TAF7, MEST, ZNF397, TJP2, TARDBP, SHTN1, CDH13, SRPK1, RSF1, PATJ, ZC3H13, MTSS1, EPRS1, BCAM, PPP1R13L, TOM1L1, MRPS18A, SERTAD3, TSNAX, SMARCB1, ERP29, SLC6A9, STAP2, ARHGEF5, USP11, ZNF274, AP1G2, MMD, B3GAT3, NCBP2, USP31, ERBB2, PMAIP1, SMAP1, TMEM106C, NIF3L1, GMFB, PALLD, QTRT2, MARCHF5, PIP5K1A, GLIPR1, IL10RB, TSLP, DDX10, PHF3, ACTR3, COXFA4L2, CDK6, CSRP1, SERINC2, LYPD6B, TBPL1, VSNL1, F11R, PDCD2, LPCAT2, TRIM11, AHNAK2, PSAT1, PHLDB2, DHX29, ST6GALNAC2, MACF1, ARHGEF10, FRA10AC1, RMP64, FKBP9, BDP1, SMIM8, EPN2, PPP4R4, MLLT10, CAMK2D, TARS1, PLAU, ZNF561, VPS53, TCERG1, EIF2B3, CWC27, GOPC, DAPP1, MIOS, VPS37B, COG5, AASDHPPT, LTN1
Column: ADVS-12-2406624-s002.xlsx-Table_S2-Unnamed_1

Paper: PMC11831569 (part 1 of 10)
